Paper: PMC9189781
Gene lists read by software from the paper's tables and supplementary files (Rummagene). Names were converted to human gene symbols, whatever the organism studied; row order is not kept.

Column: mmc2.docx-2-PROBE
Genes (74): LPCAT4 PLA2G2F PLA2G5 PLA2G12A DGKD CDIPT GPAT3 LYPLA2 GPAM LCLAT1 LPCAT1 ETNK1 PCYT2 GPAT2 AGPAT4 PLA2G3 DGKG PLPP1 LPCAT3 GPD1L CHAT LPCAT2 PTDSS1 ADPRM PLPP2 GNPAT PCYT1A PLA2G2C CDS2 PLA2G4E GPD1 DGKB PHOSPHO1 LPGAT1 PLA2G6 CHKA DGKA ETNK2 DGKQ LYPLA1 DGKH CRLS1 AGPAT3 PLA2G4A PLA2G1B PCYT1B PTDSS2 PLD2 CHKB PLA2G4B PLA2G2A CDS1 PLA2G15 CHPT1 PLA2G2D MBOAT2 JMJD7-PLA2G4B DGKI PEMT LCAT AGPAT1 MBOAT7 PLA2G10 PLD1 ACHE PISD DGKZ DGKE GPAT4 MBOAT1 AGPAT2 PGS1 PLPP3 GPD2

Column: mmc2.docx-3-PROBE
Genes (43): ALDH7A1 AGK GPAT2 DGKQ GK PNPLA3 GLYCTK LCLAT1 DGAT2 DGKA CEL AGPAT3 DGKD TKFC DGKZ GPAT4 GPAT3 GLA LIPG AGPAT2 MGLL ALDH9A1 DGAT1 LPL MBOAT1 LIPC PLPP3 PLPP1 GPAM ALDH3A2 MBOAT2 ALDH2 PLPP2 AGPAT4 DGKB ALDH1B1 DGKI DGKE DGKG AKR1A1 DGKH AKR1B1 AGPAT1
